Paper: PMC6873470
Gene lists read by software from the paper's tables and supplementary files (Rummagene). Names were converted to human gene symbols, whatever the organism studied; row order is not kept.

Column: 12935_2019_Article_1028.nxml--Gene_symbol
Caption: TCGA-HNSC dataset. Based on these data, we found that patients with high expression of IER**3**  Overall survival analysis of the top 10 hub genes of TCGA tongue cancer patientsIER3DIO2CKMT2SVILAGLFABP3ACTA1DMDMYL1TNNC2
Genes (76): CD37, MNAT1, EGR3, MYH2, MYL1, MBL2, ANGPTL4, SLN, FLNA, RBP4, VAV2, CSRP3, FOS, PPP2R1B, TNNI2, MYBPH, IER3, ACTN2, ACTC1, DES, EZH2, JUNB, MYL2, ADCY2, MRE11, DMD, TNNC2, INHBE, SERPINE1, SMC2, MB, GAL, TNNI1, CD3G, EFHC1, GLMN, BTC, FHL1, IL4, FGF17, CKMT2, CASP8AP2, ZNF639, SOCS3, ORC2, LUC7L3, MYOZ1, ACTA1, FABP3, SLC2A5, GFPT2, MYL11, AGL, KNL1, DIO2, TTC39A, SMC6, TNNC1, SVIL, TCAP, NPY1R, CKM, SH3GL2, GCLM, ABCA3, OCRL, TNNT1, IFRD1, ITGAL, PRELID3B, MYH8, HRC, TMEM158, CHRNA1, CFH, SLPI

Column: 12935_2019_Article_1028.nxml--Gene
Genes (10): DIO2, IER3, DMD, SVIL, AGL, MYL1, FABP3, ACTA1, TNNC2, CKMT2
